Paper: PMC10850803
Gene lists read by software from the paper's tables and supplementary files (Rummagene). Names were converted to human gene symbols, whatever the organism studied; row order is not kept.

Column: MOL2-18-350-s001.docx-0-Gene
Genes (12): CCL2 CXCL8 IL10 IL13 IL1A IL1B IL23A IL4 MRC1 NOS2 TGFB1 TNF
